Source: Rummagene, which extracts columns of genes from supplementary tables. Genes are given as human symbols even where the study used another organism, and not in the table's order.

Genes (5): HLA-A, HLA-B, HLA-C, HLA-DQB1, HLA-DRB1
Column: pgen.1008091.s008.csv--locus
Caption: [6]. The concordance was higher than 97% for all of the HLA genes compared (**S1 Table**)  Accuracy of the in-silico HLA genotyping approach.(CSV)  Click here for additional data file

Genes (8): HLA-A, HLA-B, HLA-C, HLA-DPA1, HLA-DPB1, HLA-DQA1, HLA-DQB1, HLA-DRB1
Column: pgen.1008091.s009.csv--gene; pgen.1008091.s013.csv--gene; pgen.1008091.s011.csv--locus; pgen.1008091.s010.csv--gene
Caption: lead eQTLs capture the same biological signals across indices for all loci except HLA-DRB1 (**S2 Table**)  RTC analysis between the eQTLs mapped with the HLA-personalized or reference transcriptome pipelines.If two SNPs have an RTC score >0.9 we consider that they share a causal signal.(CSV)  Click here for additional data file

Genes (6): HLA-A, HLA-B, HLA-DPB1, HLA-DQA1, HLA-DQB1, HLA-DRB1
Column: pgen.1008091.s012.csv--gene
Caption: 0.99 with a variant associated with the activity of the CRD linked to HLA-B (**S5 Table**)  RTC analysis between the eQTLs mapped with the HLA-personalized pipeline and CRD-QTLs.If two SNPs have an RTC score >0.9 we consider that they share a causal signal.(CSV)  Click here for additional data file

Paper: PMC6497317
